Gene lists read by software from the paper's tables and supplementary files (Rummagene). Names were converted to human gene symbols, whatever the organism studied; row order is not kept.

Genes (591): FOXD4L4, KLHL33, DRD4, KRT19, MATK, MYL9, LRRC26, PTGDR, BANK1, UNC5C, CELF2, GCSAML, ANPEP, MYH11, PROC, RALGPS2, SPATS2L, ARHGAP29, TPSAB1, KCNN1, FCGR3A, FXYD3, PLVAP, ADRB2, COL8A1, MFAP4, RGS7, PLA2G7, NUGGC, SERPINA1, AIF1, CTSB, SFN, S100P, MRC1, GPC5, HLA-DRB5, HSPG2, ARHGAP24, DCANP1, ID1, ASB2, ADIRF, C5AR1, CCL19, WFDC1, DERL3, TIMP2, HCST, EPB41L3, FYB1, LDHA, SRGN, CD7, DOCK4, ECSCR, CD36, TBXAS1, HLA-DPB1, XCR1, LYZ, IL2RG, PKM, FOXD4, ITIH5, FKBP11, CDH11, PIM2, LAG3, JUP, PLXDC2, SCT, GZMM, ADGRL4, HLA-DRB1, ST8SIA6, SAMSN1, CD1B, ACTN4, PYHIN1, ACTA2, RGS13, C19orf33, SOX5, CD163, FCRL5, GAS6, SPI1, PPM1J, LILRB3, LMNA, LAD1, TTYH2, SNCG, GPR33, PECAM1, CACNA1C, NPFFR1, LILRB2, MPEG1, AQP6, CCL22, MZB1, CD247, P4HB, CDK15, PDZRN3, LCNL1, MGP, ARHGEF6, COL1A1, CLEC9A, CD1C, ACHE, SLC45A3, KRT18, SOX18, CAMK2N1, ST6GAL1, IRF8, SKAP1, PDGFRB, BICC1, SIGLEC6, SLC35F3, PLAUR, ARHGAP18, CST3, C11orf96, FSTL1, LCK, RAMP3, THSD7A, TNFRSF18, LILRB4, CLMP, WDFY4, CPA3, HLA-DQA1, FLT3, ZEB2, GALC, FCRL6, HRH2, ENHO, COL1A2, CXADR, IFITM1, SAMD3, STK17B, TESPA1, FNDC3B, ERG, CYBB, GZMH, ETS1, NMUR1, PLXNA4, IRAG1, GPC6, LTB, GSTP1, BGN, CD79B, TENT5C, IDO2, SLC18A2, EMCN, SPARC, PTPN22, NCF1, MNDA, PLAC8, SYNPO2, ITM2A, SLC24A4, CD33, SLC8A1, PLD4, ARPP21, PPM1H, NCF2, POU2AF1, GCSAM, ADGB, JSRP1, ITGAM, RBMS3, NRXN2, FABP5, PHEX, RNASE6, COL5A2, CD79A, IL3RA, ANTXR1, CDH5, KIT, CD34, TEC, CCL17, KCNK13, CX3CR1, SPARCL1, COL6A2, PLAAT4, COL6A3, LHFPL6, ANKRD44, SPON1, TANC2, CLCN4, LRRK2, PARD3, TMEM176B, ARHGAP15, VIM, MECOM, FGR, CLEC4C, ADGRF5, MEF2C, NKG7, LDB2, PACSIN1, EMILIN2, TXNDC5, ATP6V0A2, TNFRSF17, VCAN, MAOB, RUBCNL, GPAT3, FOXD4L3, THY1, SLCO5A1, ANKRD55, CD86, GZMK, CLDN4, STAT4, CHRFAM7A, PTPRG, KLRK1, SPIB, IGFBP3, PALD1, IL18R1, C1QB, CRLF2, TCF4, GMPR, LSAMP, TYROBP, CDH1, AOAH, EAF2, S100A6, RNF130, EPHB1, A2M, SHD, CD27, MYO7B, CD160, KRT8, CSF1R, LAX1, KLRC1, CD84, COL24A1, CSF2RA, AQP1, CLIC3, P2RY13, VWA5A, ANXA2, RCAN2, LAMA4, CD52, ZNF366, TPSB2, CST7, S100A2, CPE, TXN, COX4I2, MFGE8, RAB31, HLA-DOB, MEI1, ZBTB16, CD2, NME8, C1QC, SEC11C, S100A11, ITGA9, PALLD, MS4A6A, LTBP4, TLR7, CYP2S1, RAMP2, CXCR4, IGSF6, IRF4, FPR1, TAGLN, CLEC7A, MITF, MLPH, IDO1, HSPB1, KLRF1, PIK3R6, ARHGAP28, ARL5C, CTSW, PTCRA, CEACAM4, IGFBP5, LCP2, KLF5, HLA-DQA2, TLR2, TNFRSF11A, MAP1A, ENG, PDGFRA, CD80, ESAM, NCR1, KIR3DL1, PNOC, DCN, KCNK10, CD1A, TPI1, PRAM1, IGFBP7, CTTNBP2, XCL2, PPY, SLC24A3, JAML, GLT1D1, CD14, TGFBI, MYLK, SPON2, SIRPA, RARRES2, CTSD, TIFAB, PAMR1, CD68, GBP5, KCNN3, IL33R, SPINK1, EVL, CEACAM3, KLRD1, ZBP1, FGFBP2, FCER1A, HEG1, CD3E, IL2RB, IL32, SYTL3, MS4A7, FRZB, DLC1, CLNK, TACSTD2, NR2F1, MEF2B, CD3G, LRRC36, MMP2, RNF144A, CD8B, STXBP6, PRF1, CD1D, RNASE1, HLA-DRA, HLA-DQB2, JCHAIN, PDE3A, LAMA2, TVP23A, CLEC4A, TSPAN33, RGS18, NIBAN3, CCL4, HDC, KDR, VIPR2, LILRA4, BNC2, MGST1, CLU, SLIT3, PERP, GUCY1A1, BTK, LAMP5, CCL5, NAPSA, PILRA, VWF, TRAM2, GZMA, SLC12A3, C1orf162, S100A12, RASSF4, SLC11A1, SMPD3, CDH6, ZNF467, MAP1B, RAB30, SLAMF8, GNG11, PTPRC, NLRP3, FMN1, CD37, P2RY14, MYO16, DYSF, ENPP1, DMD, CTSL, CFP, MCAM, AOC1, DNAJB9, TXK, CD93, EBF1, EDNRA, CALCRL, TLR9, THEMIS, CLEC14A, FLT1, ITGAX, SLAMF7, CSF3R, ADAM12, GZMB, TP53INP1, NCAM1, LUM, RAPGEF4, IL12B, COL6A1, PLEK, KCNA5, MMP25, CD3D, GATA2, CCR7, MS4A2, IFITM2, MS4A1, CD207, NRP1, SH2D1B, EGFL7, KLF2, KRT17, CTSS, ELF3, CD63, LILRA5, SOD3, HPGDS, LRRC25, SERINC2, ELAVL4, LGALS2, RGS5, SLC32A1, PTPRB, LAMP3, FCN1, CDH17, SIGLEC10, FCER1G, IFI30, CADPS, FPR3, RTN1, GUCY1B1, LGALS3, BMP6, GNLY, PALMD, LY96, CD53, PSCA, GAPT, PTGIR, COL3A1, GRAP2, EDIL3, INSM1, AFF3, UTF1, TIGIT, TREML1, EBI3, KCNMB1, COL4A2, SDC1, CALD1, PTPRF, CD300E, DENND5B, FYN, CD1E, ITGB4, ADGRG3, NRP2, COL14A1, SLCO2A1, COL26A1, BATF3, MAL2, RUNX3, CUX2, PREX2, C1QA, TPM2, KRT7, CAVIN3, PRKG1, P2RX1, GNG7, DNASE1L3, CCDC102B, COL15A1, CD9, SPINT1, DLGAP2, ARHGAP22, VMO1, IL4I1, AHR, VPREB3, PPP1R14A, MCTP1, FGL2, GUCY1A2, CYYR1, HCK, TNS1, CORO1A, NOSTRIN, HMSD, COL5A1, LST1, KLRB1, CLEC10A, COL4A1, HLA-DQB1, BLK, CPNE5, CPVL, GPR31, RAC2, CD8A, RAB7B, HLA-DPA1, TMIGD2, PDE1A, ST18, FBXL7, LTC4S, PLCB1, FCGR2A, PTGS1, GNAO1, KCNJ2
Column: cd-26-0099_supplementary_tables_s1-s6_suppst1.xlsx-Table_S2-Unnamed_6

Genes (199): UBE2E2, SDF2, ICA1, SLC16A1, RNF5, NSMCE4A, TMSB4X, IFI27, SLC25A15, GALNT2, FASN, COA8, NDUFAF8, COL17A1, TRIM24, ROCK2, SEC61G, BRI3BP, KRT20, SNCG, MMP1, SPARC, MAFK, KRT6A, HSP90AB1, TRADD, OXR1, EGFR, DENND10, KAT2A, SLMAP, DSP, ERBB2, TRIO, CALML3, FZD5, PYM1, CRYAB, TNC, NUDCD1, GATA3, S100A2, MYCL, COG7, FAM53B, PLEC, MXI1, BAK1, FAM174B, BTF3L4, HDAC7, CAMSAP3, UPK2, CKLF, CALML5, CYB5A, PURA, RRP1B, RAB15, CES1, RHOB, UPK1A, CD109, LY6E, FOXQ1, BRMS1L, HSP90AA1, ABHD12, PISD, LAMB3, PTPRS, DST, CAMK2N1, ZNF568, ZZEF1, RANGAP1, COL7A1, ZNF786, S100A8, EEF1G, IRX2, ACYP2, HMGCS2, UPK3B, RALGAPA2, SPINK1, SPRR2A, EVPL, VSIG2, SCCPDH, DHRS2, COL3A1, TTC39C, SDC4, TBX3, COL1A2, WDR20, SMARCA2, ATP8B1, RALBP1, CFAP410, UCP2, ENO1, AGO2, ADIRF, FOXA1, TBX2, MBIP, COL6A1, NQO1, CD55, RAB25, BCKDHA, SDR16C5, SPAG1, TMUB2, PPARG, GOLT1B, BNC1, BTBD8, CD44, CEBPA, NPAS2, DMXL1, GABRE, TM2D1, STX10, DSC2, IDH1, ARID4A, NDRG2, URGCP, AHR, ACTG1, TPD52L1, TRAK1, IFI16, PANK3, RNF223, PATZ1, COL1A1, SCAMP5, EHMT2, INAFM1, SLC1A1, SLC8B1, CYP4B1, BCAT2, CCT6A, KRT17, PRKD3, SLC11A2, FOSB, HSPA4L, MRM2, KRT5, DSG3, LYPD6B, KRT16, CAPS, INAFM2, SEM1, FBXL4, PLBD1, PPP5C, RBM45, PHGR1, BDH1, NUCLEOLIN, EIF4A1, TMPRSS2, VSNL1, POF1B, ANXA1, PTPRZ1, LAMP1, PRXL2A, FLCN, S100A9, JOSD2, KRT14, TMEM182, ANAPC15, TMEM97, BAIAP2L1, FAAP20, KIAA2013, TMEM41A, FN1, PTGES, MAP2K3, ITGB4, VGLL1, PTK2B, PSCA, ARHGAP1, GOPC, C1orf52, SDK2
Column: cd-26-0099_supplementary_tables_s1-s6_suppst1.xlsx-Table_S6-Unnamed_6

Paper: PMC13628100
